Source: Rummagene, which extracts columns of genes from supplementary tables. Genes are given as human symbols even where the study used another organism, and not in the table's order.

Genes (9): DUOX2, DUOXA2, CTSK, IFI6, FAM3D, IDO1, IFIT3, RPTN, BST2
Column: oncsis201317x1.pdf-124-Log2_ratio_upregulated
Caption: Click here for additional data file

Paper: PMC3759121
